Paper: PMC7765480
Gene lists read by software from the paper's tables and supplementary files (Rummagene). Names were converted to human gene symbols, whatever the organism studied; row order is not kept.

Column: pharmaceutics-12-01216.nxml--Disease
Caption: strategies and therapeutic effects for CNS diseases that have been demonstrated are summarized in **Table 2**  Gene therapy strategies and therapeutic effects for major CNS diseasesPDGADGBA1SNCAADAPOE2APP (amyloid-beta)MAPT (tau)PQBP1ALSC9orf72TARDBPSMA
Genes (7): C9orf72, GAD1, GBA1, PQBP1, SMN1, SNCA, TARDBP
